Paper: PMC11294368 (part 1 of 2)
Source: Rummagene, which extracts columns of genes from supplementary tables. Genes are given as human symbols even where the study used another organism, and not in the table's order.

Column: 41598_2024_68439_MOESM5_ESM.pdf-2-Unnamed_0; 41598_2024_68439_MOESM5_ESM.pdf-2-WNT5A
Genes (41): ATF3, BCOR, BRD4, CHD8, CREB1, CTCF, E2F1, EP300, ERG, ESR1, EZH2, FOXA1, FOXA2, KDM1A, KDM2B, KMT2A, MAX, MBD3, MED1, MYC, MYOD1, NANOG, NELFA, NIPBL, NR3C1, POU5F1, PPARG, RAD21, RB1, RBFOX2, RELA, RNF2, RUNX1, RXRA, SMARCA4, SMC1A, SPI1, SUZ12, TBP, TFAP2C, TRIM28

Column: 41598_2024_68439_MOESM5_ESM.pdf-3-CREB1
Genes (23): ATF3, BCOR, CHD8, CTCF, E2F1, EZH2, FOXA2, KDM1A, KMT2A, MBD3, MED1, NELFA, NIPBL, NR3C1, RAD21, RELA, RNF2, RXRA, SMC1A, SPI1, TBP, TFAP2C, TRIM28

Column: 41598_2024_68439_MOESM5_ESM.pdf-5-A_hg19_chr17_41_269_932-41_286_752
Genes (56): ARID3A, ATF3, BCOR, BRD4, CEBPA, CHD8, CREB1, CTCF, E2F1, EP300, ERG, ESR1, EZH2, FOXA1, FOXA2, GABPA, HDAC2, HNF4A, HSF1, JUND, KDM1A, KDM2B, KMT2A, MAX, MBD3, MED1, MXI1, MYC, MYOD1, NANOG, NELFA, NIPBL, NR3C1, POU5F1, PPARG, RAD21, RB1, RBFOX2, RELA, RFX5, RNF2, RUNX1, RXRA, SIN3A, SMARCA4, SMC1A, SP1, SPI1, SREBF1, SRF, STAG1, SUZ12, TBP, TFAP2C, TRIM28, YY1

Column: 41598_2024_68439_MOESM5_ESM.pdf-5-BRCA1-NBR2
Genes (55): ATF3, BCL6, BCOR, BMAL1, BRD4, CEBPA, CEBPB, CHD8, CLOCK, CREB1, CTCF, E2F1, EP300, ERG, ESR1, EZH2, FOXA1, FOXA2, H2AZ1, HDAC3, IKZF1, KDM1A, KDM2B, KMT2A, MAX, MBD3, MED1, MYC, MYOD1, NANOG, NCOR2, NELFA, NIPBL, NR1H2, NR3C1, POU5F1, PPARA, PPARG, RAD21, RARA, RARB, RB1, RBFOX2, RELA, RNF2, RUNX1, RXRA, SMARCA4, SMC1A, SPI1, SUZ12, TBP, TFAP2C, THRB, TRIM28

Column: 41598_2024_68439_MOESM9_ESM.xlsx-hg_mm-common-KDM6B
Genes (956): AAGAB, AARS1, ABCG1, ABHD16A, ABHD17A, ACACA, ACER3, ACTB, ACTN1, ACVR1B, ADAM22, ADAM9, ADAMTS17, ADARB1, ADARB2, ADM, ADSS1, AEBP2, AFF1, AGBL4, AGFG2, AGRN, AHNAK, AJUBA, AKAP9, AKIRIN1, AKT2, ALDOA, ALKBH5, AMD1, AMOTL2, ANK3, ANKRD29, ANKRD33B, ANKRD40, AOPEP, AP2A2, AP3S1, AP5Z1, APBA2, APBB2, APLP2, APTX, ARF3, ARF6, ARHGAP12, ARHGAP15, ARHGAP23, ARHGAP26, ARHGEF1, ARHGEF12, ARHGEF17, ARID1A, ARID5B, ARIH1, ARPC4-TTLL3, ARPIN-AP3S2, ARRDC2, ARRDC3, ARSB, ARSG, ASAH1, ATAD2, ATAT1, ATF7, ATG16L2, ATG2A, ATG7, ATL2, ATP2C1, ATP8A2, ATRAID, ATRNL1, ATXN1, ATXN2, ATXN2L, ATXN7L3, AUNIP, AUP1, AXIN2, AXL, B3GNT2, B4GALT7, BABAM2, BACC1, BACH1, BAG3, BAIAP2, BANF1, BAZ2A, BBC3, BCAS3, BCOR, BHLHE40, BICC1, BICRAL, BIRC6, BRD2, BRPF3, BRWD1, BSG, BTAF1, BTBD2, BTG1, C10orf88, C2, C2CD2, C2CD5, C2orf42, C5orf24, CACNA2D3, CACNG4, CADM1, CALCOCO2, CALM2, CALN1, CAMTA1, CAVIN1, CBARP, CCDC106, CCDC59, CCDC85B, CCDC88A, CCN1, CCN2, CCND1, CCNG2, CCNI, CCT7, CD164, CDC42, CDC42EP1, CDC50A, CDH13, CDHR5, CDK12, CDK16, CDK19, CDK4, CDKAL1, CDKN1A, CDKN1C, CDKN2A, CDYL2, CEBPA, CEBPD, CERT1, CFAP20, CFL1, CHD4, CHIC2, CHLSN, CHMP2A, CHN2, CIC, CIRBP, CITED2, CLDN3, CLSTN1, CLTC, CMIP, CNKSR3, CNOT6, CNOT8, COG7, COL11A2, COLEC12, CORO1C, COX18, COX4I1, CPEB2, CPPED1, CPT1A, CREM, CRK, CSAD, CSMD2, CSRNP1, CSRNP2, CTDNEP1, CTDSP2, CTNNA1, CUL4B, CUL7, CWC25, CYTH1, DACH1, DAG1, DBP, DCAF10, DCAF5, DCUN1D3, DDIT4, DDX17, DDX39B, DDX3X, DDX42, DDX5, DECR1, DEDD2, DENND2B, DENR, DGKH, DIAPH1, DIO3, DIPK2A, DLST, DLX6, DMD, DNAJA1, DNAJB1, DNAJC14, DNAJC7, DNMT1, DOCK5, DOCK8, DOT1L, DPY19L4, DRG1, DSCAML1, DUSP1, DUSP4, DUSP5, DVL3, DYNLL1, DYNLL2, DYSF, E2F3, EEF1A1, EFNB2, EGFR, EGLN3, EGR1, EIF1, EIF1AD, EIF3A, EIF3B, EIF4A1, EIF4A2, EIF4G2, EIF4G3, EIF5, ELF4, ELL2, ELP5, EMC8, EP300, EPB41L2, EPC1, EPHA2, EPHA3, EPHB3, EPM2A, ERBB2, ERF, ERLIN2, ERN1, ERRFI1, ESPN, ESRRB, ETFA, ETS1, EVA1C, EWSR1, EXOC4, EXOSC3, EXT1, FAM117A, FAM131A, FAM13B, FAM149B1, FAM168A, FAM43A, FAM53C, FARP1, FASTK, FBXO22, FBXO33, FBXW11, FCHSD2, FEZ2, FGF11, FGFR2, FKBP3, FLI1, FNTA, FOS, FOSL1, FOSL2, FOXJ3, FOXN3, FOXO3, FOXP1, FOXP4, FRAT1, FRAT2, FRMD6, FSCN1, FTL, FUS, FYTTD1, FZD8, G3BP2, GADD45A, GALNT10, GAPDH, GATA6, GATAD2A, GBF1, GGA1, GGNBP2, GHR, GK, GLG1, GNB2, GOLGA3, GOLPH3, GOSR2, GPR153, GPX4, GREB1, GRIN2D, GSE1, GSK3B, GTF2A1, GTF2I, H1-0, H1-2, H1-3, H2AC25, H2AC4, H2BC5, H3-3B, H3C4, H3C7, H4C12, HBEGF, HDAC1, HECA, HERC1, HES7, HEXIM1, HEXIM2, HHEX, HIC1, HIF1A, HIP1, HIVEP1, HIVEP3, HMGA1, HMGB1, HMOX2, HNRNPA2B1, HNRNPAB, HNRNPDL, HNRNPF, HNRNPH1, HNRNPH3, HNRNPL, HNRNPLL, HNRNPR, HOOK3, HOXB3, HOXC6, HPSE2, HRAS, HS6ST3, HSP90AA1, HSP90AB1, HSPA5, HSPA8, HSPB1, HSPBAP1, HSPH1, HTRA2, HUNK, IBA57, ID3, IER2, IER3, IFRD1, IKZF4, IMMP2L, ING1, INPP5A, INSR, INTS5, INTS6, IQCH, IRF1, IRF2BP2, IRF2BPL, ITGA5, ITGB1, JARID2, JAZF1, JPT1, JUN, JUNB, JUND, KANSL1, KANSL2, KAT6B, KAT7, KBTBD2, KCNC3, KCNK9, KCNQ1, KCTD12, KCTD20, KCTD5, KDM2A, KDM3A, KIAA0232, KIAA1958, KLF10, KLF11, KLF16, KLF2, KLF6, KLF9, KLHL21, KLHL24, KLHL8, KMT2A, KMT2B, KPNB1, LARGE1, LASP1, LDB1, LDHA, LEPR, LMF1, LMNB1, LPIN2, LRMDA, LRP6, LRP8, LRRC1, LRRC41, LRRC58, LRRC75A, LRRK2, LSR, LUC7L2, LUC7L3, LYRM1, MACO1, MAFF, MAGI1, MAML1, MAN1A1, MAP2K2, MAP3K13, MAP3K2, MAP4, MAP7D1, MAPK6, MARCKSL1, MAT2A, MATR3, MAZ, MBD2, MBD6, MDH2, MED26, MEF2A, MEPCE, MET, METTL25, METTL9, MFSD11, MIA2, MID1, MID1IP1, MIDN, MIF, MKNK2, MMAA, MNT, MORF4L1, MORN1, MPDZ, MPHOSPH9, MPP2, MRPL39, MRPL45, MRPL48, MRPS27, MRPS33, MRPS6, MSH2, MSRA, MT2A, MTCH1, MTURN, MYC, MYH14, MYL12A, MYL12B, MYLK3, MYO19, MYO1C, MYO1E, MYO1F, MYOF, NAB2, NACA, NAGS, NAMPT, NAP1L1, NAV2, NAV3, NBN, NCOR1, NCOR2, NDC1, NDFIP1, NDRG2, NDUFA7, NDUFAF6, NDUFB9, NDUFS7, NECTIN3, NEK8, NFAT5, NFE2L1, NFIX, NFKB2, NFKBIA, NFKBIZ, NFYA, NFYB, NFYC, NHERF1, NHSL2, NKD1, NKIRAS2, NKTR, NME1, NOL7, NOL9, NPM1, NR1D2, NR3C2, NR4A1, NRG1, NSD1, NSG2, NT5DC1, NUFIP2, NUMA1, NUMBL, NUP107, NUP54, OARD1, OAZ1, OGA, OGFOD3, OGT, OSGIN1, OTOGL, OXR1, P4HA1, PACS1, PAH, PALLD, PALM2AKAP2, PARP16, PATL1, PATZ1, PAXBP1, PCBP1, PCBP2, PCF11, PCNT, PCNX4, PDE6A, PDE8A, PDLIM7, PEX14, PEX39, PFN1, PHACTR4, PHIP, PHLDA1, PHLDB1, PICALM, PIEZO2, PIK3R1, PIK3R3, PIM1, PIP5K1C, PKMYT1, PLAUR, PLCB4, PLEC, PLEKHA2, PLEKHG3, PLK2, PLOD1, PLPP3, PLS1, PNRC1, POLE4, POLG, POLR2A, POLR3B, POLR3E, POMP, POR, PPFIA3, PPIA, PPM1A, PPM1D, PPP1CC, PPP1R10, PPP1R15A, PPP1R18, PPP2R2A, PPP4R3B, PRDX1, PREP, PRICKLE1, PRKAG2, PRKAR1B, PRKCE, PRMT2IP, PRP4K, PRPSAP1, PRR7, PTBP1, PTBP3, PTCD1, PTCD2, PTCH1, PTDSS1, PTEN, PTGER4, PTGR3, PTK7, PTMS, PTPRM, PTPRN2, PUF60, PUM2, RAB11A, RABGEF1, RAD23A, RAD23B, RAD54L, RAF1, RAI1, RAN, RARA, RARG, RBBP6, RBBP7, RBFOX2, RBM14-RBM4, RBM4B, RBMS3, RBPJ, RCOR1, REPIN1, RERE, REST, REV3L, REX1BD, RHBDD3, RHOA, RHOB, RMI2, RMND5A, RMND5B, RND1, RNF103-CHMP3, RNF111, RNF19A, RNF220, RNF6, RORA, RPL11, RPL15, RPL17-C18orf32, RPL18, RPL21, RPL23, RPL26, RPL27, RPL27A, RPL29, RPL3, RPL36, RPL5, RPL6, RPS12, RPS15A, RPS16, RPS19, RPS20, RPS23, RPS24, RPS28, RPS3, RPS6, RPS7, RSRP1, RTN4, RUNX1, RUNX2, RUVBL1, RYR1, RYR2, S100PBP, SAFB2, SAMD8, SBNO1, SCAF4, SCARB1, SDF4, SDK1, SEC14L5, SEPTIN7, SERBP1, SERTAD2, SESN2, SETD5, SF1, SFI1, SFPQ, SGCD, SGCZ, SGK1, SGMS1, SH2B1, SH3GL1, SHANK2, SHISA7, SIGMAR1, SIN3A, SINHCAF, SIPA1, SIRT1, SLC25A11, SLC25A4, SLC2A1, SLC2A13, SLC30A5, SLC35F3, SLC36A4, SLC38A2, SLC39A4, SLC44A1, SLC5A3, SLC5A6, SLC6A1, SLC6A6, SLC9A1, SMAD3, SMARCD1, SMC3, SMURF2, SND1, SNRNP70, SNX18, SOCS3, SON, SOWAHC, SPAG1, SPCS3, SPECC1, SPEN, SPHK2, SPOP, SPRYD7, SQSTM1, SRCAP, SREBF1, SREK1, SRF, SRGAP3, SRPK2, SRSF1, SRSF2, SRSF3, SRSF5, SRSF7, SSBP2, ST3GAL1, STAT5B, STMN1, STON2, STX4, STX8, STXBP5, SUMO2, SYNCRIP, SYT16, SYVN1, TACC2, TADA3, TAF12, TAF15, TAOK1, TARDBP, TBC1D1, TBK1, TBPL1, TBX3, TCF3, TCF7L1, TEAD1, TEAD4, TENM3, TENM4, TEX14, TEX264, TF, TFAP2A, TFAP4, TGFB1, TGFBR2, TGIF1, THSD4, TJAP1, TJP1, TJP2, TKT, TLE1, TLN1, TLN2, TLNRD1, TM9SF2, TMCC1, TMED10, TMEM117, TMEM168, TMEM170B, TMEM222, TMEM253, TMEM260, TMEM65, TMSB10, TNFAIP8, TNFRSF12A, TNPO3, TNRC18, TNRC6C, TOB1, TOB2, TOMM20, TPI1, TPM1, TPM4, TRA2B, TRERF1, TRIB1, TRIM8, TRIO, TRMU, TRRAP, TSC22D1, TSPAN14, TTC32, TTC39B, TTC39C, TTC4, TTC7A, TUBA1B, TUBA1C, TUBB, TUBB2A, TUBB2B, TUBB6, TUFM, TXN, TXNL1, TXNRD1, U2SURP, UBA1, UBALD1, UBB, UBE2A, UBE2B, UBE2D2, UBE2G1, UBE2J2, UBE2S, UBE3B, UBTF, UCP2, UHRF1, UHRF2, ULK4, USP15, USP19, USP24, USP36, USPL1, UTF1, VAC14, VASP, VCL, VEGFA, VIM, WASL, WDR36, WDR70, WDR82, WNT7B, WSB1, WTAP, WWOX, XTBD1, YAP1, YBX1, YIF1B, YTHDC1, YTHDF2, YWHAE, YWHAG, ZBED8, ZBTB12, ZBTB2, ZBTB20, ZBTB22, ZBTB4, ZC3H10, ZC3H4, ZDHHC14, ZFAND3, ZFAND5, ZFP36, ZFP36L2, ZFP91, ZMIZ1, ZMYM5, ZNF219, ZNF236, ZNF384, ZNF423, ZNF516, ZNF524, ZNF608, ZNF646, ZNF652, ZNF664, ZNF668, ZNF740, ZNF771, ZNF787, ZNF865, ZNRF3, ZSWIM6, ZYX

Column: 41598_2024_68439_MOESM14_ESM.xlsx-Common_Cluster_Orthologs-A1CF
Genes (1669): AAK1, AARS1, ABCA2, ABCC10, ABCG1, ABCG2, ABHD2, ABTB3, ACACB, ACER3, ACHE, ACOT7, ACRBP, ACSL5, ACTG1, ACTL6A, ACTR3B, ADAM12, ADAM19, ADAM22, ADAM9, ADAMTS16, ADAMTS17, ADAMTS18, ADAMTS5, ADAMTS9, ADARB2, ADCY8, ADGRA3, ADGRB3, ADGRE3, ADGRE5, ADGRG1, ADGRG6, ADGRL2, ADGRL3, ADM, ADNP, ADRA1B, AGAP1, AGBL4, AGO2, AGPAT4, AHNAK, AHR, AIF1L, AJAP1, AJUBA, AK6, AKAP13, AKR1C3, AKT1S1, ALDH1L1, ALDH3B2, ALOX15, AMPD1, AMZ1, ANGPTL4, ANK3, ANKDD1B, ANKRD11, ANKRD13A, ANKRD17, ANKRD24, ANKRD26, ANKS1A, ANO10, ANO6, ANO7, ANP32A, ANXA10, ANXA4, AOPEP, AP1M2, AP3B2, AP3S1, AP3S2, APBA2, APC2, APOBEC2, APTX, AR, ARFGEF3, ARHGAP10, ARHGAP12, ARHGAP15, ARHGAP23, ARHGAP26, ARHGAP27, ARHGAP44, ARHGAP45, ARHGAP5, ARHGEF10, ARHGEF17, ARHGEF38, ARHGEF6, ARID1B, ARID3A, ARID5B, ARMC8, ARMCX2, ARNT, ARPIN-AP3S2, ARPP21, ARRB1, ARRDC2, ASB4, ASCL1, ASGR1, ASTN2, ASXL3, ATAT1, ATF4, ATF7, ATF7-NPFF, ATG10, ATG7, ATOSA, ATOSB, ATP1B2, ATP5PO, ATP8A1, ATP8B3, ATP8B4, ATR, ATRN, ATRNL1, ATXN1, ATXN7, AUTS2, B3GLCT, B4GALNT2, B4GALNT3, BACE1, BACH1, BACH2, BAIAP3, BARD1, BARX2, BAZ1B, BAZ2B, BBX, BCAR3, BCAS3, BCL11B, BCL2L1, BCL6, BCL6B, BCL9L, BCOR, BDNF, BEAN1, BEGAIN, BEST1, BHLHE22, BHLHE40, BHMT2, BICC1, BIRC6, BLCAP, BLTP3B, BMAL2, BMI1, BMP7, BNC2, BOC, BRCA1, BRINP2, BRINP3, BRPF1, BRSK2, BSX, BTBD2, BTNL8, C14orf39, C17orf58, C19orf25, C19orf81, C22orf39, C2CD5, C3, C3orf38, C5orf22, C5orf46, C8orf34, C8orf82, CA12, CAB39, CAB39L, CABCOCO1, CABP1, CACHD1, CACNA1B, CACNA1G, CACNA1I, CACNA1S, CACNA2D2, CACNA2D3, CACNA2D4, CACNB1, CACNB2, CACNG5, CACNG8, CADPS2, CAGE1, CALCOCO2, CALCRL, CALN1, CAMTA1, CANT1, CAPN2, CARMIL1, CASKIN1, CASZ1, CATSPERB, CATSPERQ, CBFB, CBX4, CCAR1, CCDC106, CCDC120, CCDC125, CCDC175, CCDC178, CCDC183, CCDC33, CCDC47, CCDC60, CCDC61, CCDC69, CCDC80, CCDC91, CCND3, CCNT2, CCR10, CD109, CD177, CD38, CD3E, CD40, CD5, CD69, CDC23, CDC25B, CDC37, CDC42EP1, CDC5L, CDH13, CDH15, CDH22, CDH4, CDK12, CDK19, CDK2AP2, CDK4, CDK6, CDK8, CDKAL1, CDKL3, CDS1, CDV3, CDYL2, CECR2, CELA2B, CELF4, CELSR2, CENPF, CEP128, CEP170B, CEP250, CEP85, CERS1, CERS6, CES1, CFAP298-TCP10L, CFAP46, CFAP52, CFAP58, CHCHD3, CHD3, CHD4, CHID1, CHN2, CHRNB4, CHST11, CHST8, CIC, CILK1, CISD3, CKAP4, CLASP1, CLCN2, CLDN14, CLDN15, CLEC16A, CLEC3B, CLK3, CLMN, CLNK, CLOCK, CLPB, CLPS, CLSTN2, CMIP, CMSS1, CNKSR2, CNOT9, CNPY1, CNR1, CNTFR, CNTN5, CNTNAP1, CNTNAP2, COBL, COBLL1, COL11A2, COL15A1, COL18A1, COL21A1, COL23A1, COL26A1, COL27A1, COL2A1, COL7A1, COLEC10, COLEC12, COMMD1, COMMD3-BMI1, CORO2B, CORO6, CORO7, CORO7-PAM16, COTL1, COX6B2, COXFA4L2, CPAMD8, CPEB1, CPEB3, CPEB4, CPLX1, CPM, CPNE2, CPNE5, CPNE6, CPNE8, CPPED1, CPQ, CPT1C, CPT2, CPXCR1, CRACDL, CRACR2B, CRCT1, CREB5, CRIP2, CRISPLD2, CRLF1, CSDE1, CSF1R, CSGALNACT1, CSMD1, CSMD2, CSNK2A1, CSNK2A3, CSPG4, CTBP2, CTIF, CTNNA1, CTNNA3, CTNND2, CTXN1, CUBN, CUL1, CUL4B, CXXC5, CYP26B1, CYP27B1, CYP46A1, CYP4Z1, CYRIA, DAAM2, DAB1, DACH1, DAG1, DAGLA, DALRD3, DAPP1, DBF4, DBP, DBT, DCAF5, DCBLD1, DCLK1, DCUN1D3, DDAH1, DDB2, DDN, DDO, DDX19A, DDX4, DENR, DEPDC1, DEPDC1B, DGAT1, DGKB, DGKD, DGKH, DGKI, DHCR24, DHRS1, DHX9, DIAPH1, DIO3, DIP2B, DIPK2B, DISP1, DIXDC1, DLC1, DLG2, DLGAP4, DLL4, DLST, DLX4, DLX6, DMD, DMRTC1, DMRTC1B, DNAH2, DNAH8, DNAJC14, DNAJC18, DNMT3A, DOCK3, DOCK4, DOCK7, DOCK8, DOK7, DPP4, DQX1, DRD3, DSCAM, DSCAML1, DSP, DST, DUSP15, DUSP9, DYNC1I1, DYNC1LI2, DYRK2, DYSF, E2F2, E2F6, EBF1, EBF2, EBF3, EBI3, ECH1, EDA, EDAR, EEF1A1, EEF1G, EEFSEC, EFCAB13, EFCAB14, EFCAB3, EFNA2, EFR3A, EGFL8, EGFR, EGLN3, EHD4, EIF1AX, EIF2B5, EIF4E3, EIF4G3, ELF2, ELFN2, ELN, ELOVL2, ELOVL4, ELP4, EML2, ENOX1, ENPEP, ENPP1, ENTPD2, EP300, EPB41L1, EPB41L3, EPC1, EPHA3, EPHA6, EPX, EQTN, ERBB2, ERBB4, ERC1, ERCC1, ERCC6L2, ERGIC1, ERI2, ESPN, ESRP1, ESRRB, ESRRG, ESYT1, EVA1C, EVI5L, EVPL, EWSR1, EXOC2, EXOC3L2, EXOC3L4, EXOC4, EXOSC7, EXT1, EYA1, F12, FAAP20, FAM110B, FAM131A, FAM163A, FAM168B, FAM174B, FAM178B, FAM181A, FAM193B, FAM222A, FAM81A, FAM89B, FANCC, FANCD2, FARP1, FBL, FBLIM1, FBLN2, FBN3, FBXL15, FBXL17, FBXL19, FBXL7, FBXO47, FCGBP, FER1L6, FGD4, FGF11, FGF12, FGF13, FGF22, FGF9, FGFR2, FGFRL1, FHIT, FIBP, FILIP1L, FKBP14, FKBP5, FKBP9, FLACC1, FLNB, FLT4, FMN2, FN1, FNDC3A, FOCAD, FOXA2, FOXG1, FOXJ2, FOXN1, FOXN3, FOXN4, FOXO3, FOXP1, FOXP2, FRAT2, FRMD4B, FRMD6, FRMD7, FRMPD1, FRMPD3, FRY, FRZB, FSTL3, FSTL4, FTH1, FTO, FYB1, FZD10, GAB1, GABARAPL1, GABBR2, GABRA2, GABRB1, GALNT17, GALNT18, GALNT3, GALNT9, GAREM1, GATA3, GATA6, GATAD2A, GBE1, GBF1, GBP2, GBP7, GCNT1, GDAP1, GDF1, GDF6, GDNF, GFRA1, GGTA1, GHR, GINS2, GIPR, GIT1, GJB1, GLB1, GLDC, GLI2, GLI3, GLIPR2, GLIS1, GLIS2, GLRA1, GLRA2, GLS2, GMDS, GNAI1, GNAI2, GNG4, GOLGA3, GOLGA6L2, GORASP2, GPAM, GPC6, GPM6A, GPR101, GPR108, GPR88, GPRC5A, GRAMD1B, GRHL3, GRID2, GRIK4, GRIN1, GRIN2C, GRIN2D, GRM5, GSE1, GSK3B, GTF2H2C, GULP1, H2BC26, HAPLN4, HCK, HDAC9, HDGF, HDGFL2, HECA, HECW2, HERC1, HERC3, HHAT, HHLA2, HIP1R, HIRA, HIVEP3, HNF1A, HNF4A, HNRNPA1, HNRNPA1L3, HNRNPDL, HNRNPL, HNRNPR, HOMER3, HOOK2, HPGD, HPS4, HPSE2, HROB, HSD11B1L, HSD17B1, HUNK, HYAL2, HYCC1, HYOU1, ICAM3, ICAM5, ICE2, ID4, IDE, IFRD1, IFT43, IGF2, IGF2BP2, IGFBP4, IGFBP5, IGLON5, IGSF23, IKZF2, IKZF4, IL1RAPL1, IL1RAPL2, IL1RN, IL31RA, IMMP2L, INS-IGF2, INSM1, INTS12, INTU, IPMK, IPO11, IPO8, IQANK1, IQCJ-SCHIP1, IRAG1, IRS2, ITGA3, ITGA9, ITGAX, ITGB1, ITGB3, ITSN1, JADE2, JAM3, JARID2, JAZF1, JMJD1C, KANK1, KANSL2, KAT2B, KAZN, KBTBD2, KCNA2, KCNAB1, KCNC3, KCNH4, KCNIP4, KCNJ10, KCNJ6, KCNK12, KCNK5, KCNMA1, KCNMB2, KCNN3, KCNQ1, KCNV1, KCP, KCTD1, KCTD3, KDM2B, KDM3A, KDM4C, KDM4D, KDM6A, KDM7A, KHDRBS2, KIAA0319, KIAA1958, KIRREL1, KISS1R, KIT, KLC2, KLC4, KLF16, KLHL14, KLHL28, KLHL40, KLK4, KMO, KMT2A, KMT2B, KMT2D, KMT2E, KRAS, KREMEN2, KRT17, KRT19, KRT8, KSR2, L3MBTL1, L3MBTL4, LAMB4, LAMC2, LARP6, LARS2, LCLAT1, LCN15, LDLRAD3, LEPR, LGALS1, LGI1, LHFPL1, LHFPL3, LHX2, LHX5, LIMS1, LIN28A, LIN28B, LIPN, LMO3, LMTK3, LNPEP, LOX, LOXL2, LPIN1, LPIN2, LPP, LRIG3, LRMDA, LRP1, LRP2, LRP4, LRRC14, LRRC24, LRRC28, LRRC43, LRRC4C, LRRC7, LRRC8D, LRRK2, LRRTM3, LRRTM4, LSAMP, LSM14A, LSR, LTBP1, LTBP4, LUC7L3, LVRN, LYVE1, MACF1, MACO1, MACROD1, MACROH2A2, MAEA, MAGEB18, MAGED1, MAGED2, MAGED4B, MAGI2, MAJIN, MAL2, MAML2, MAN1A2, MAN1C1, MAP1A, MAP2K6, MAP3K20, MAP3K7, MAP4K3, MAP4K4, MAP7D2, MAPK12, MAPKAPK3, MARCHF10, MARK1, MARK4, MARVELD3, MAST1, MATCAP1, MATK, MATN4, MBD2, MBOAT2, MCC, MCF2L, MCFD2, MCM10, MDGA1, ME3, MECOM, MECP2, MED13L, MED20, MEDAG, MEF2C, MEGF6, MEOX2, MET, MEX3D, MFN2, MGAT1, MGAT4C, MGAT5B, MGST1, MGST2, MID1, MIDEAS, MIGA1, MINDY2, MIPOL1, MKLN1, MKNK2, MLC1, MLXIP, MMEL1, MMP21, MMP28, MNT, MOB3B, MORF4L2, MORN5, MOV10L1, MPDZ, MPP2, MPV17L2, MPZL2, MRGPRF, MRNIP, MRPL44, MRTFB, MSH2, MSN, MSRA, MTCL2, MTFMT, MTHFD1L, MTHFSD, MTMR12, MTPN, MTRR, MTSS1, MUC2, MUC5AC, MXI1, MYBPC2, MYCBP2, MYCN, MYDGF, MYH14, MYH15, MYO15A, MYO16, MYO1A, MYO1E, MYO3B, MYO5C, MYOD1, MYOF, N4BP1, NAALADL2, NACC2, NAGS, NALCN, NAPA, NARS2, NAT16, NAV3, NBEAL1, NBN, NCAM2, NCMAP, NCOA1, NCOA2, NDE1, NDUFA7, NDUFAF6, NDUFS4, NEDD4L, NEK10, NEK11, NEK9, NELL2, NEMP1, NEO1, NEURL4, NFE2L1, NFIA, NFIC, NFIL3, NFIX, NFKBIE, NFX1, NHS, NHSL2, NIBAN2, NIPA1, NIPAL1, NKX2-4, NLGN1, NLGN2, NLRC4, NLRP1, NLRP6, NLRP9, NMNAT2, NOL3, NOL4L, NOS1, NOS1AP, NOTCH3, NOXO1, NPAS1, NPAS3, NPAT, NPEPPS, NPHS1, NPIPA2, NPIPA3, NPIPA5, NPIPB11, NPIPB12, NPIPB13, NPIPB3, NPIPB4, NPIPB5, NPIPB6, NPIPB8, NPIPB9, NPNT, NR1D2, NR1H2, NR2F1, NR2F2, NR3C1, NR3C2, NRCAM, NREP, NRG1, NRG3, NRK, NRL, NRTN, NRXN1, NRXN2, NRXN3, NT5DC1, NT5DC3, NTM, NTN1, NTRK2, NTRK3, NUCB2, NUCLEOLIN, NUMBL, NUP153, NUP93, NUP98, NXN, NXPH1, NXPH4, OARD1, ODAD2, OLFM1, ONECUT2, OPALIN, OPCML, OPRL1, OR10A5, OR3A1, OSBPL6, OSBPL9, OTOGL, OTUB1, OTUD7A, OVOL1, OXR1, P3H2, PACSIN1, PACSIN2, PADI3, PAH, PALLD, PALM2AKAP2, PAM, PANK1, PARP6, PARP9, PAX2, PAX3, PAX5, PAX6, PAX7, PAX8, PAX9, PBX1, PCDH11Y, PCDH19, PCDHA4, PCDHB12, PCDHGA1, PCDHGA2, PCDHGA3, PCDHGA4, PCDHGA5, PCDHGA6, PCDHGA7, PCDHGA8, PCDHGB1, PCDHGB2, PCDHGB3, PCDHGB4, PCNX1, PCP4, PCSK4, PDE10A, PDE1B, PDE3B, PDE4A, PDE6A, PDE8B, PDE9A, PDGFA, PDGFB, PDGFC, PDHB, PDK3, PDLIM2, PDLIM7, PEG10, PER1, PFKFB3, PFKP, PGA3, PGA4, PGAP3, PGS1, PHACTR2, PHC2, PHF21A, PHF21B, PICALM, PIERCE1, PIGY, PIK3CB, PIK3R3, PIK3R5, PIM1, PINX1, PIP5K1B, PITPNC1, PITRM1, PITX1, PJA1, PKD1L2, PLA2G3, PLAGL1, PLCB4, PLCE1, PLCH1, PLCL2, PLCXD1, PLD5, PLEC, PLEKHA7, PLEKHA8, PLEKHM1, PLEKHM3, PLEKHO1, PLIN3, PLOD2, PLPPR1, PLPPR5, PLXNB3, PNCK, PNKP, PNPLA1, PNPLA2, POGLUT1, POLA1, POLA2, POLE2, POLR1D, POMT2, POP4, POPDC3, PPFIBP2, PPHLN1, PPL, PPM1G, PPM1H, PPP2R5E, PPP4R2, PRAF2, PRAMEF8, PRCD, PRDM16, PRDM5, PRICKLE2, PRIMA1, PRKAG2, PRKAR2B, PRKCG, PRKG1, PRKN, PRMT3, PROM1, PRPF19, PRR12, PRR15L, PRRC2B, PRRT2, PRSS53, PRUNE2, PSD, PSD2, PSKH1, PSMG1, PSORS1C2, PSTPIP2, PTCH1, PTEN, PTGES, PTGFRN, PTGR3, PTK2B, PTK7, PTMA, PTPN14, PTPN3, PTPRC, PTPRD, PTPRJ, PTPRK, PTPRN2, PTPRQ, PTPRS, PTRH1, PURG, PXK, PXT1, PXYLP1, PYURF, QRICH2, RAB11FIP4, RAB35, RAB44, RAB9B, RABGEF1, RAC1, RAD51B, RAF1, RAI1, RAN, RAP1GAP, RARA, RARB, RARG, RASGEF1B, RASGRP4, RASSF2, RBFOX1, RBFOX2, RBM20, RBM47, RBMS1, RBMS3, RCC2, RDH10, RELA, RELN, REM2, REPS1, RERE, RERG, REST, RETREG1, REV3L, RFX4, RHOBTB3, RIMBP2, RLF, RMI2, RNASET2, RNF10, RNF11, RNF14, RNF183, RNF220, RNPEP, ROBO2, ROCK1, RORB, RPL22, RPL26, RPL26L1, RPL36, RPN1, RPS11, RPS6KA2, RPS6KA6, RPTOR, RREB1, RSF1, RSPO1, RSRC1, RTBDN, RTL4, RTN4IP1, RTN4RL1, RUFY1, RUNX3, RXRB, RXRG, RYR2, S100A1, S100A13, S100A2, S100A4, S100P, SAE1, SALL3, SASH1, SATB2, SAXO5, SBNO2, SCAPER, SCARB1, SCN8A, SCRT1, SCRT2, SCUBE1, SCYL1, SDC2, SDK1, SDK2, SEC14L4, SEC14L5, SEL1L3, SELENBP1, SEMA3E, SEMA3F, SEMA4B, SEMA4D, SEMA5A, SEMA5B, SEMA6B, SENP1, SENP2, SERPINA3, SERPINB2, SERPINB6, SETD7, SF3B2, SFSWAP, SFTA2, SFXN4, SGCD, SGCZ, SH2B2, SH3GL3, SH3PXD2A, SH3RF1, SHANK1, SHH, SHISA6, SHISA7, SHOC1, SHOX2, SHROOM2, SHROOM3, SHTN1, SIAH3, SIK1, SIK2, SIM2, SIPA1, SIPA1L2, SIRAL1, SKIC2, SKOR1, SLBP, SLC60A1, SLC60A2, SLIT3, SLX4IP, SMAD1, SMAD3, SMAD5, SMAD6, SMAD7, SMARCD3, SMG6, SMOC1, SND1, SNN, SNTG1, SNX8, SORBS1, SORBS2, SORBS3, SORCS3, SOX5, SOX6, SP3, SPAG16, SPAG17, SPAG4, SPATA13, SPATA21, SPATS2L, SPECC1, SPESP1, SPIN1, SPMAP1, SPMIP3, SPRY1, SQSTM1, SRBD1, SRCIN1, SREBF1, SRGAP2, SRGAP3, SRPK1, SS18, SSBP3, SSR1, SSTR5, SSUH2, ST14, ST3GAL6, ST8SIA2, STAC2, STAT3, STAT6, STAU2, STC1, STK36, STKLD1, STON1-GTF2A1L, STON2, STPG2, STPG4, STRA6, STX8, SUCLG2, SUFU, SULF2, SULT2B1, SUN5, SUSD3, SVEP1, SYBU, SYCP1, SYNE2, SYT1, SYT11, SYT16, SYT2, SYTL3, SZRD1, TACC1, TACC2, TAF15, TAMALIN, TANC1, TAOK3, TBC1D14, TBC1D17, TBC1D31, TBC1D5, TBC1D9, TBCA, TBK1, TBKBP1, TBL3, TBPL1, TBX1, TBX19, TBX3, TBX4, TBX5, TCF4, TCF7L1, TCP11L2, TCP11X2, TEAD1, TENM1, TENM2, TENM4, TENT4B, TERT, TF, TFAP2A, TFAP2D, TFAP4, TFF1, TFF3, TGFB3, TGFBR2, TGIF1, THBS1, THEMIS, THSD4, THSD7A, THSD7B, TIAM1, TIPARP, TLE1, TLL2, TMC5, TMCC1, TMED10, TMED7-TICAM2, TMEM117, TMEM132E, TMEM161B, TMEM168, TMEM170B, TMEM179, TMEM182, TMEM255A, TMEM38B, TMEM45A, TMEM52B, TMEM61, TMEM87A, TMTC2, TMTC3, TNFRSF13B, TNIK, TNKS2, TNNI3, TNPO3, TNR, TNRC18, TNRC6B, TNRC6C, TNS4, TNXB, TOB2, TOX, TPBG, TPCN2, TPD52L1, TPPP, TRABD, TRAF3, TRAF4, TRAK1, TRAM2, TRAPPC9, TRDMT1, TRDN, TRERF1, TRIB3, TRIM46, TRIM5, TRIM9, TRIO, TRO, TRPV2, TSHR, TSN, TSNARE1, TSPAN12, TSPAN2, TSPAN7, TTC13, TTC16, TTC38, TTC39B, TTC6, TTC7A, TTLL10, TTLL11, TTLL7, TUBB, TUBD1, TUBGCP2, TXNDC5, UAP1L1, UBA1, UBE2W, UBR2, UBTD1, UBTF, UGP2, ULK4, UNC5A, UPB1, UPK1A, UQCC1, UQCRC2, URGCP, USP4, USP6, UTP14C, UTP20, UXT, VANGL2, VASH1, VASN, VAV1, VCAN, VDAC3, VGLL4, VOPP1, VPS13B, VPS13D, VPS33A, VPS33B, VPS41, VPS53, VRK3, VSNL1, VSTM2B, VTI1A, WASHC1, WASL, WDFY1, WDFY3, WDFY4, WDR7, WDR70, WDR89, WDR97, WFDC5, WNK3, WNT10A, WNT3, WNT3A, WNT4, WNT5A, WNT7A, WNT8B, WSB1, WWC1, WWOX, XKR6, XPNPEP3, ZBTB16, ZBTB20, ZBTB22, ZBTB35, ZC2HC1A, ZC3H10, ZC3H12B, ZC3H18, ZCCHC17, ZCWPW2, ZDHHC14, ZDHHC9, ZFAND3, ZFAT, ZFHX3, ZFP92, ZFPM1, ZIC1, ZKSCAN3, ZMIZ1, ZMYND10, ZMYND8, ZNF311, ZNF326, ZNF362, ZNF366, ZNF423, ZNF511, ZNF511-PRAP1, ZNF532, ZNF534, ZNF536, ZNF580, ZNF600, ZNF638, ZNF646, ZNF697, ZNF775, ZNF782, ZNF790, ZNRD2, ZNRF3, ZSCAN31, ZSCAN5A, ZSWIM6, ZWINT
